Paper: PMC8520274
Source: Rummagene, which extracts columns of genes from supplementary tables. Genes are given as human symbols even where the study used another organism, and not in the table's order.

Column: 12864_2021_8042_MOESM5_ESM.xlsx-genes_identified_by_iHS-Table_S9_Transcriptome-wide_association_study_TWAS_for_genes_overlapped_with_iHS_candidate_regions_P_value_0_05
Caption: 21 tissues and 27 trans-eQTLs in 6 tissues based on the 256 candidate genes (**Additional file 5**)  Additional file 5
Genes (176): PRG4, ATP1B3, CELF4, PPP1R42, TMEM61, LTBP2, SGK3, UTP4, GAB1, PEX14, MINDY4, NCEH1, OSTC, ABRAXAS1, BZW1, KLHL29, MOCS1, TSPEAR, ALKBH1, IFNLR1, LYSMD2, NDUFB3, SLX9, CHTF8, TGFBR1, NAA50, CALHM3, SUMO3, RAB22A, MTIF3, TARDBP, UBXN2A, SLC39A11, SPATA31F3, HDHD3, LIN52, CFAP410, FAM135B, MACROD1, ATP6V1A, SPATS2L, INMT, ALDH6A1, ALAD, PTTG1IP, ORC2, KIZ, ESRRA, SEC61B, LRRC8D, TMOD2, SLC31A1, SIDT1, GPRC5B, GK5, PDE6D, COQ7, MRPS18C, LNX2, PRPF4, PXDC1, CNR2, BSND, SPICE1, SSTR2, OR12D2, CRHR2, ATAD2B, NPC2, STOML2, TTC22, REG3G, RPS6KA4, AREL1, COPS4, SLC33A1, UBE2G2, COL15A1, CDH1, UNC13B, NRXN2, PLAC8, EIF4E2, CDH3, SUPT3H, GNAS, SRSF10, SNW1, NIF3L1, TTC4, AOX1, SACK1D, WNT11, NOD1, FAM228B, GHRHR, LIN54, RBFOX2, ALG2, TARS3, ARMC9, KNOP1, MASP2, SMARCA5, HAS3, CLK1, PLS1, IQCK, CCDC88B, CSPP1, PPIL3, SPTLC2, ISCA2, BSPRY, POLE3, GARS1, FAM228A, ADCK1, SGO2, ADAMTS3, CLN8, ETNPPL, KCTD18, ECT2, COQ2, SLIRP, PPP1R16B, TRMT112, PROX2, SVIL, FUCA1, EXOSC10, RNF183, FERMT3, CHRND, PNRC2, GDE1, ARL6IP6, RGS3, LRRC3, DCP1B, IL22RA1, PRP4K, GTF3A, VXN, NUDT22, VILL, SRM, IRF8, ABCD4, VPS35L, GGCT, NPEPL1, TP53I3, ARFGEF1, POLR1D, PFKL, ECI2, SYNDIG1L, ADHFE1, UTP25, FMNL2, ADIPOR2, USP12, PRDX5, UBD, SNRPA1, DHX35, FKBP1B, ITGB2, COPS5, MYOM2, FKBP2, CFLAR, VAPB, HPSE

Column: 12864_2021_8042_MOESM5_ESM.xlsx-genes_identified_by_ROH-Table_S10_Transcriptome-wide_association_study_TWAS_for_genes_overlapped_with_ROH_candidate_regions_P_value_0_05
Caption: 21 tissues and 27 trans-eQTLs in 6 tissues based on the 256 candidate genes (**Additional file 5**)  Additional file 5
Genes (109): LCP2, ARIH1, TRIM27, NOP9, KIF17, EVC2, TIRAP, MAN2C1, TCP1, AK7, C2CD2, NYNRIN, CHMP4A, ATG2B, EVC, GTF3A, ADPGK, REC8, SLIT3, PAPOLA, AGPAT4, SOD2, ECE1, WTAP, INSYN1, HP1BP3, ARSG, PKM, BBS4, SNX33, MDP1, POLR1D, UBD, SHISA2, TWIST2, SH2D5, RNF31, FOXI1, TINF2, MUL1, PLG, DDOST, COMMD4, HES6, PLXNA4, SIRAL1, ADCY4, NEIL1, IGF2R, MTIF3, CSPG4, KIRREL3, EXOC4, ACAT2, GSKIP, WASF3, KCNMB1, CIDEB, ATP8A2, OR12D2, DCPS, USP12, RGS9, SCLY, DHRS1, KIZ, FITM1, PRKAR1A, PINK1, RPUSD4, PER2, PTPN9, ALPL, SDR39U1, TSPAN3, BDKRB1, IPO4, HEXA, FOXRED1, IFT54, GMPR2, RAP1GAP, CBLN3, LNX2, RABGGTA, ETFA, ABCC6, SRPRA, DCAF11, WIPI1, ST3GAL4, TMPRSS2, FLT1, ESPNL, TSSK4, NPTN, ABCC1, KHNYN, ABCA9, MRPL18, CDA, ZBTB40, RCN2, HMG20A, LTB4R, AMZ2, RIPK3, ASB1, CAMK2N1
